Paper: PMC11269579 (part 1 of 2)
Source: Rummagene, which extracts columns of genes from supplementary tables. Genes are given as human symbols even where the study used another organism, and not in the table's order.

Column: 41598_2024_Article_67843.nxml-Table_2-Entrez_gene_symbol
Genes (68): ACBD4, ACY1, ADH1A, ADH1C, ADH4, ADSS1, AFM, AKR1C4, AKR1D1, ALDH1A2, ALDH2, ALDH6A1, ALDOB, ALDOC, APOF, ASL, BDH2, BPHL, CES1, CREG1, CRIM1, CRYL1, CTSD, CTSZ, DCXR, ECHS1, ENGASE, ENO3, ENPP7, FAH, FBP1, FTCD, GAA, GATM, GHR, GSTA1, GUSB, HEXB, HGD, HIPK3, HMGCS2, HMOX1, HSP90AA1, IDH1, IL1RN, LDHA, LECT2, MAT1A, ME1, OSBP, PCBD1, PHGDH, POR, PSAT1, PTP4A1, PTPRJ, QDPR, RBP5, RIDA, RRM2B, SHMT1, SMPDL3A, SORD, TREM2, TTC36, UAP1, UGDH, VSNL1

Column: 41598_2024_Article_67843.nxml-Table_3-Entrez_gene_symbol
Genes (26): ADH1A, ADH1C, AKR1C4, AKR1D1, ALDH2, ALDH6A1, APOF, CREG1, CTSZ, ECHS1, ENO3, FAH, FBP1, GSTA1, GUSB, HEXB, HGD, IDH1, MAT1A, POR, PTPRJ, RBP5, SMPDL3A, TREM2, UAP1, UGDH

Column: 41598_2024_Article_67843.nxml-Table_4-Entrez_gene_symbol
Genes (43): AGR3, AKT2, ANP32A, APOC3, APOE, ARFGAP1, ARHGAP26, ATF5, ATF6B, BCDIN3D, BRK1, C4BPA, CDA, CFP, CHCHD7, CHI3L1, CRIP1, CRYZL1, CYP3A4, DCUN1D5, DHRS9, EYA2, FTMT, HBQ1, KAZALD1, KCTD2, KRT19, LAG3, NXPH3, PCLAF, PCYOX1, POMGNT2, PRSS8, RDH10, RTN1, SEMA4G, SEMA6C, TFRC, TIMM13, TMCC3, TP53I11, WNT5A, ZW10

Column: 41598_2024_Article_67843.nxml-Table_5-Entrez_gene_symbol
Genes (11): CTSZ, EEF2K, ERAP1, F9, GRIA4, GUSB, H6PD, HEXB, OXSM, SCGB3A1, SMPDL3A

Column: 41598_2024_67843_MOESM1_ESM.pdf-7-KAZALD1
Genes (60): AGR3, AKT2, ANP32A, APOC3, APOE, ARFGAP1, ARHGAP26, ATF5, ATF6B, BCDIN3D, BRK1, C4BPA, CAST, CDA, CFP, CHCHD7, CHI3L1, CRIP1, CRYZL1, CTSZ, CYP3A4, DCUN1D5, DEFB1, DHRS9, EEF2K, ERAP1, EYA2, F9, FTMT, GRIA4, GUSB, H6PD, HBQ1, HEXB, KCTD2, KITLG, KRT19, LAG3, NXPH3, OXSM, PCLAF, PCYOX1, PDCD1, POMGNT2, PRSS8, RDH10, RTN1, SCGB3A1, SEMA4G, SEMA6C, SIGLEC14, SMPDL3A, TFRC, TIMM13, TMCC3, TMX3, TP53I11, VNN2, WNT5A, ZW10

Column: 41598_2024_67843_MOESM1_ESM.pdf-8-ADAM12
Genes (69): ADGRG1, ADH1C, AKR1C4, ALB, ALDH7A1, ANOS1, ANTXR2, APTX, ARRDC3, ASPRV1, AUH, BEND6, C1RL, CD163, CDK5RAP3, CFB, CHST12, CNTN3, CPQ, DEPP1, DSG2, DYNC1LI2, DYTN, ENPP5, ESM1, FBP1, FCER1A, FCN3, GPC3, GRID2, HAVCR1, HLF, HSPA1L, IL10, ITM2B, JPH1, KIR2DL5A, KLRG2, LAG3, LOXL3, LRP4, MFGE8, MPST, NID2, NPTX2, NRP1, PCDHA4, PCSK9, PHGDH, PLAUR, POFUT1, PPBP, PRSS8, PSAPL1, RAPGEF1, SEMA4A, SIGLEC14, SIGLEC5, SLITRK3, SMPD1, SND1, STXBP6, TBCA, THSD7A, THTPA, TMPRSS6, TNFSF10, XYLB, ZNF230

Column: 41598_2024_67843_MOESM1_ESM.pdf-9-RAP1GAP
Genes (70): ADH1A, AGR3, AGRN, ANTXR1, APAF1, ARL4D, BDNF, C9, CA6, CABP7, CD79A, CDKN2C, CFHR1, CREM, CTNNB1, CUTA, DDHD2, EBI3, EEF1AKMT1, FGF19, GDF9, GDPD1, GFUS, GP5, GRN, GSN, HSD17B10, HSD17B8, IL10RA, IL17F, ITPK1, JOSD1, KCTD13, KIR3DL1, L1CAM, LGALS13, LGALS4, LSAMP, NANP, NECAB3, NID1, NRXN3, NUDT14, OLFM2, PC, PCSK2, PDGFD, PF4, PLA2G2C, PPBP, PPP1R2, PSD2, PSG9, PTPRJ, RPAIN, RTL6, SCUBE1, SERPINE2, SGSH, SKA1, SLAMF1, SOD2, STAC, TCP11L1, TGFBI, TPP1, TPST1, TREM2, TRIM72, UGDH

Column: 41598_2024_67843_MOESM1_ESM.pdf-10-CCDC134
Genes (65): ABRAXAS1, ACBD7, ACSF2, ADAM11, AKR1D1, ANKRA2, APLP2, APOF, BTD, C1QTNF5, CADPS2, CASP2, CCL25, CFHR5, CGREF1, COCH, CSRP3, DDX46, DKK3, DUSP15, EFCAB14, ENO3, EPHA2, EZR, FCER2, FDPS, FETUB, FGF5, FGFR3, FOXO1, GCG, GFRA2, GLUL, GSTA1, HEXB, IFT22, KLK3, KREMEN1, LMAN1, MCM6, METTL1, MMADHC, MYORG, NFKBID, PDLIM3, PNPLA2, POLM, PPP4C, PYGB, RAP1GDS1, RPL30, RRBP1, RSPO2, S100A14, SAA1, SLITRK5, SMIM13, SPINK14, SPINT2, TIMP3, TINF2, TMCO5A, TMIGD2, UAP1, ULK3

Column: 41598_2024_67843_MOESM1_ESM.pdf-11-PRKG1
Genes (66): ABL2, ACADSB, ACADVL, AGRP, AGT, AHSG, ALDH2, APP, BCHE, BMF, BMP4, C1QTNF4, C21orf91, C3, CAPN2, CCL11, CCL25, CD5L, CNTFR, CNTN2, COA4, CR1, ECHS1, EPHB1, FCRL4, FGFR2, FOLH1, GNLY, HGD, IDH1, IGFBP2, IL17RB, IL6R, ISLR2, LILRB2, LRRTM2, MAP2K4, MED1, MINPP1, MRAP, MSC, NCAM2, NDUFB10, NEURL1, NID2, PCOLCE, PLA1A, POR, PPBP, PRMT1, PRR15, RBP5, RGS4, RPN2, RSPO1, SAA1, SCRN3, SERPINA5, SOCS7, STXBP4, TBC1D20, TMEM132B, TNFSF8, TNNI2, UMOD, UPP1

Column: 41598_2024_67843_MOESM1_ESM.pdf-12-TRAT1
Genes (70): ADD2, AGER, APOA1, BDNF, C1QL1, CA10, CASP7, CCDC43, CCNYL1, CLEC2A, CLEC7A, CLSTN2, CRAT, CREG1, CRELD1, CTSO, CX3CL1, CXCL8, DCUN1D3, DEFA5, DNAJC15, EEF1E1, EPHA1, EPO, FCN2, FMR1, GALNS, GCDH, GFER, GLTP, HCAR2, IARS1, IFNGR2, IGFBP4, IL17RA, KRT71, KRT72, LAMA4, LRP2BP, LRP8, LRRC4, MAN1A2, MAP2K6, MAPRE3, MAT2B, MTAP, PCNA, PCSK9, PDIA4, PHF11, PLEKHM2, PPBP, PPP3R2, PPT1, PSMB1, QPCT, RASSF2, RBL2, RGMA, RGS5, RPN1, SEPTIN1, SERPIND1, SERPINH1, SHBG, SMIM3, SSR1, TNFRSF10B, TPSB2, VPS29

Column: 41598_2024_67843_MOESM1_ESM.pdf-13-HES3
Genes (67): ACLY, ARL15, ASB9, BRD4, C10orf105, C1QL3, CCL27, CD226, CD5, CEACAM16, CTHRC1, DECR1, DEFB135, DSG3, DTX3L, DUSP4, EMILIN3, ERN1, FAH, FBP2, FOXJ2, HIBCH, HIP1R, HMGCL, HPX, IDS, IL17A, IL2RB, KIF1C, KIR3DS1, LDLRAD4, LEAP2, LEP, MAZ, METTL24, MFRP, MGAT5, MYBPC2, NCALD, NCAN, NDP, NETO1, NME4, NPS, NRXN3, NTS, OAF, OCLN, OLAH, POLR1C, PRKCG, PSG8, PSMD10, QPCTL, RAB32, RNF41, SLFNL1, SNRPE, SPACA1, ST8SIA1, TMEM167A, TNFRSF11B, UNC5B, VEGFC, VEGFD, WNT10B, XRCC1

Column: 41598_2024_67843_MOESM1_ESM.pdf-14-TRADD
Genes (66): ADGRE5, ALDH6A1, APOL1, BTG1, CASP10, CD8B, CLPP, CLYBL, CREBBP, CTNNA1, CTRC, DGKB, DVL2, EEF1G, EFNB3, EPHB6, FASLG, FBXL4, FGB, FJX1, GSTA2, GSTA4, HID1, IGLON5, IL20RB, IRF5, ITLN1, KCNMB3, KHDRBS2, KIR2DL3, KNG1, LAIR2, LAMA3, LILRB4, LOXL2, LRP10, LY9, MAG, MAT1A, MPIG6B, MPZL1, MRPL32, MUC1, NAAA, NT5DC1, OLFM2, OTC, OTX1, OXT, PDE4D, PDGFD, PNLIPRP1, POMC, RPS6KB1, SCCPDH, SERTAD3, SIRPB1, SIRT2, SOX10, SPC25, ST8SIA1, TMEM59L, TPPP2, UPB1, VPS28, ZNF580

Column: 41598_2024_67843_MOESM1_ESM.pdf-15-SPOCK1
Genes (65): ACOT13, AKR1C2, ARL2, ATP5PB, BLMH, BLNK, BPHL, BTNL8, CARTPT, CCL1, CCL15, CDH23, CYTH4, ELF5, ERCC1, ETNK1, ETS2, FABP5, FAM20A, FRZB, GET3, GLA, GPX2, GPX3, HS6ST1, ICAM5, KCNE5, KNG1, LAMC2, LCNL1, LIPK, MEOX1, MLIP, NAA80, NAALADL1, NAGPA, NARS2, NODAL, NPTN, OMG, OPRPN, P4HB, PHOSPHO1, PSG2, QTRT2, RELL2, RIDA, RPL11, S100A4, SAP30, SCG3, SEC61B, SEPTIN10, SFTPD, SNIP1, SPINK5, SULT2A1, THAP11, THBS1, TMEM9, TPM3, TXNDC5, ULBP1, VCX, YARS1

Column: 41598_2024_67843_MOESM1_ESM.pdf-16-MGAT4B
Genes (67): ADAMDEC1, AMT, ANAPC10, ARMC10, ATP1B2, B3GAT1, BACH2, BNIP3L, C1QTNF4, CALN1, CAMP, CD300C, CDNF, CHGA, CNPY3, COLGALT2, CROT, CT83, CTSA, CUL4B, EDN2, EFS, GAS2, GHRL, HAT1, HMGCS1, HRG, HSD17B1, IGF2, IL1R1, IL26, INHBA, IRAG1, ITCH, MARK3, MDH2, MLYCD, MZB1, NSL1, OLFML1, OTUD3, PAPLN, PCBD1, PFDN1, PILRA, PRG3, SCIN, SEMA4C, SFTPB, SHCBP1L, SLITRK1, SPRN, TAFA3, TAT, TCP1, TENM3, TOR4A, TOX3, TRABD, TREM2, UNC45A, USO1, VAMP4, VWF, WFDC10B, WNT16, ZNF180

Column: 41598_2024_67843_MOESM1_ESM.pdf-17-XCL1
Genes (70): ACVRL1, ADGRG5, ALDH1A2, ALPG, ANXA5, BGLAP, BNIP3, C1orf162, CDK16, CHST2, CHST4, CLEC1A, CPXM1, CR2, CRACR2A, CTCF, DMBT1, DMKN, DSG1, EEF1A1, ENPP7, EPHB6, ERBB3, FBLN7, FGL1, FUT7, FZD7, GRHPR, HSPB6, IFIH1, IFNL2, IL1RAPL2, IL22RA1, IL4, IL7R, LRPAP1, MALT1, MAPKAPK5, ME1, MOSPD1, MSR1, NANOG, NEU1, NPPA, OLFM4, PCBP2, PCMT1, PROS1, PSME3, PTGR1, PTH, RAD51, RBP4, SCP2D1, SELL, SIGLEC14, SLPI, SOD1, SPINK4, SSNA1, SVBP, TBC1D28, TBK1, TLDC2, TNFRSF9, TP53, TSLP, UNC119B, UTS2B, WWC1

Column: 41598_2024_67843_MOESM1_ESM.pdf-18-P2RX6
Genes (71): ADH6, ADI1, ALAD, ALK, ALPI, ANAPC7, ARL5B, ARL6, AXIN2, BAG5, BCL2L2, BIRC7, C17orf67, C1S, CAMKK1, CBLIF, CCNA1, CES1, CNN2, COLEC12, CXCL17, DAO, DECR2, DEFB110, DNER, DUSP16, EMC8, EPDR1, FABP1, FABP9, G0S2, GAS6, GKN1, GOT2, GSTT2B, HAT1, HPX, HSPE1, ILF2, IMPA2, INSIG1, LGALS9, MBTPS1, NAALAD2, NAB2, NFKB1, PFKFB3, PKN1, PLA2G12B, PLTP, PPP1CC, PPP2R3A, RHOB, RPP30, SAA4, SCO2, SEMA6C, SERPINB5, SLC22A16, SRGN, TACSTD2, TAF15, TBX22, TCL1B, TES, TMEM167B, UBE2C, UQCRB, VAMP3, VTN, WIF1

Column: 41598_2024_67843_MOESM1_ESM.pdf-19-MDGA2
Genes (69): ADGRE2, AIMP1, APCS, APOL2, ARHGAP36, BMX, C7, CAMK2N2, CD48, CPNE7, CXorf38, DEFB108B, DKK4, EDA2R, EEIG2, EIF4EBP2, EMC10, EMC2, ENTPD1, EPOR, FAM20C, FTH1, GCHFR, GK5, GNLY, HCCS, HLA-DRB3, HMGN3, IGF1R, IGFBP7, IL11, IL18BP, ITGA11, KLK12, KLRK1, KMO, LGMN, ME2, MED20, MYBPH, NCAM1, NPM2, PCK2, PIK3CG, PLCG1, PNLIPRP2, PPA1, PRRX1, PSMB10, PTRHD1, PYY, RAB11FIP3, RAD51C, RNASE1, RSPO2, S100A8, SERPINA10, SORCS3, STK10, TEK, TFRC, TGFB1, TK1, TMPRSS11A, TMPRSS15, TMUB1, TNFSF13B, WDR26, WIF1

Column: 41598_2024_67843_MOESM1_ESM.pdf-20-SPTLC2
Genes (65): ACBD4, ADAM30, ADAMTSL2, ALDH1A3, ANGPTL3, ATAD1, CAMP, CCDC126, CCL15, CCL3L1, CCNB1, CDC42, CREB3L4, CREBL2, CRYL1, CTNNBIP1, DPP10, DSCAM, DYNLRB2, EFCAB14, EFNB2, ENTREP1, FABP6, FADD, FOXC2, FTCD, GHR, GOT2, GTF2I, GUCD1, HSPG2, ICAM4, IFNA8, ISLR2, LMAN2, LRTM2, LTBR, MSMB, MVP, NFU1, NGFR, NIF3L1, PATE1, PCDH10, PDE2A, POLI, PRDX4, PRKCZ, PSG5, PTPRD, RNF148, RSRP1, SCN2B, SEL1L2, SELP, SNCAIP, SPTLC1, TACC3, TAF10, TIRAP, UBXN4, USP22, VIL1, VSIG10L, WEE2

Column: 41598_2024_67843_MOESM1_ESM.pdf-21-USP25
Genes (63): ACP3, ALKBH2, ALPI, ALPL, AOC1, APBB1, ARF5, ARHGAP1, ARL9, BRAF, CEP76, CGA, CHD7, CHIA, CRIM1, EBAG9, ETFA, GATM, GBP1, GCNT4, GPR37, GSTM3, HSPD1, HTN1, HUS1, ICAM2, IL15RA, KEL, KIRREL2, KLK14, KRT20, LRRC3B, LYG2, MRPL2, MUTYH, NCMAP, NCOA7, NEDD9, NET1, PIK3C2A, PIN1, QPRT, RAB3B, RAB3D, RAF1, REG1B, RSPO3, SCUBE3, SIGLEC11, SORD, SRP14, SULT1A1, SYF2, TGFB2, TIAL1, TJP1, TNS2, TRAF4, UNC5C, UNC5D, USB1, UXS1, WFDC2

Column: 41598_2024_67843_MOESM1_ESM.pdf-22-CBR4
Genes (69): ACOX1, ADCYAP1R1, AMY1A, ANGPT4, ARHGEF16, ARMC3, ARSB, ARTN, AURKA, BORCS5, C1orf226, CA9, CAPNS2, CCL23, CCN2, CDK20, CER1, CHST15, CLEC11A, CYP2C19, DESI1, EHD2, EXOSC1, F2, F5, FAM20B, FCRL1, FGF12, FGF4, FUT9, HINT2, HMOX2, HNMT, IFNA14, IL37, IL5RA, KLC3, LCORL, LIFR, LYRM1, MAD2L1BP, MAGEA6, MBD4, MICA, MMP14, MORF4L2, NLGN4X, OSM, OTX2, PHYHIPL, PLEKHO2, PLK1, PLS3, POMC, PRMT2, PTER, RBFOX1, RGS16, RHOT1, SERPINA3, SIGLEC1, SPATC1L, ST3GAL6, ST6GALNAC4, STC2, THBS4, TPM1, TXNDC12, XCL1

Column: 41598_2024_67843_MOESM1_ESM.pdf-23-CTSB
Genes (64): ADCYAP1, AK2, AMIGO1, ANGPT2, ANXA2, CCL5, CD207, CDHR5, CELF2, CENPV, CHST15, COL23A1, DEFB119, DKK4, DLK2, DSC3, DUT, EGFR, EIF2A, F8, GOLGA7, GPT, HEPACAM2, HIKESHI, HMGCR, HPX, ICOSLG, IGSF8, IL25, IL6R, KAT2B, KIR3DL3, KISS1, KL, KLK14, LDHC, MFAP3L, NDUFB8, NFYA, NLGN1, NOS3, NPPC, NPTXR, PAEP, PATE4, PCDHAC1, PDRG1, PLA2G7, QDPR, RCAN1, RPP25L, SCARB2, SCARF2, SH3GL3, SLC4A8, SOX9, SPOCK3, SUB1, SYT17, TNC, TNFRSF21, TPSAB1, TTC9B, URM1

Column: 41598_2024_67843_MOESM1_ESM.pdf-24-RRAS2
Genes (64): ACADM, ASL, ATE1, AVEN, CCNB2, CDH12, CHGA, CSF3, CST4, DBT, DEFB118, DIABLO, F10, FGF17, FGF8, FGFR3, FOLR1, GBP5, GLIPR2, GSTM1, H2AC25, HES1, HGFAC, ID2, IL10RA, IL1RAPL1, IZUMO1, KDM1A, KIR3DL2, KRTAP2-4, LMNB1, LRTM1, LST1, MACROD1, MDM2, MRPL34, MST1, MTHFSD, MTRFR, MXI1, NIT2, OMD, OXLD1, PAK3, PID1, PLCXD3, PPCDC, RDH12, RFPL3, RNASE13, SELENOW, SH3PXD2B, SHMT2, SLC30A5, SLIT3, SUN5, TBC1D13, TGFB1, TMEM132D, TREM2, TYRO3, UBE2D1, VSNL1, VSX1

Column: 41598_2024_67843_MOESM1_ESM.pdf-25-COL2A1
Genes (67): ADAMTS15, ADGRB3, AKR1C3, ALDH1A1, AOC2, BRD1, C15orf40, CD38, CD4, CD59, CD96, CDH10, CDKN3, CRLF2, CT45A3, CXADR, DCP1B, DNAJB12, DNER, DYRK3, ECRG4, EMILIN3, ENGASE, EPHA6, FLT3LG, GALNT3, GBA3, GCK, GH1, GNMT, IL19, IL31RA, ITIH3, KCNAB2, KIR2DL5A, KRT6A, LILRA1, LRRC20, LTO1, MAD2L2, MAGED1, MANSC1, MAST4, MATK, MDH2, MED11, MOCOS, MYBPC1, NME1, NOP16, NRBP1, OSCAR, PGRMC1, PLA2G5, PPP2R1A, PRND, PTCHD3, RBFOX2, RLBP1, ROBO4, RXRA, SCARA3, SCARA5, SCG5, SUSD3, VPS53, WFIKKN1

Column: 41598_2024_67843_MOESM1_ESM.pdf-26-CD33
Genes (69): ADAMTS1, AKR1A1, AMH, BLOC1S6, BST2, CA10, CD14, CD8A, CD93, CDCP1, CHL1, CLCA1, CLXN, CST8, DDX6, DES, DNAJC11, EDA, FCGBP, FCGR1A, FGF3, FOLH1, GCKR, GLT8D2, GSTP1, HMBS, HTATIP2, IDUA, IGSF11, IL36RN, KRT16, LCT, LETMD1, MSMP, MSTN, MTFR1, NEIL1, NELL2, NEU1, NOTUM, NRG1, OBP2A, PAXIP1, PEAR1, PHOSPHO2, PIH1D2, PILRA, PRCP, PRKAR2A, RDX, RETREG1, RIPK2, RPS19, SBSN, SCARF2, SDC3, SEMA3A, SLAMF7, SNRNP25, SRC, SRL, STAT1, TCF12, TIMP1, UBE2B, VARS1, WFDC10A, WFDC13, ZAP70

Column: 41598_2024_67843_MOESM1_ESM.pdf-27-OSM
Genes (66): ADGRE5, AFM, ANKRD2, APOL1, CANX, CAPZB, CASQ1, CD14, CD36, CD38, CELA3B, CPLX3, CUEDC1, CUL9, DNALI1, ENPP6, FBLN5, FBXO3, FGF8, FOLR2, FTHL17, FZD8, GLT8D1, HECW1, HS6ST2, HSPA6, IGFBP2, IKBKB, IL6R, INHBA, KAT2A, KCTD10, KIR2DL4, LYZL2, MAPRE2, MLX, MOCS3, NELFA, NFKBIA, PCDH9, PCNA, PET117, POSTN, PROCR, REG1A, RGS19, RGS8, RIPK2, RMI1, ROBO3, SAMSN1, SGK1, SIGLEC5, SLC6A16, SNPH, SPOCK1, STARD10, SYT9, TADA1, TEX29, TIMM21, TYRP1, VEPH1, VIM, ZKSCAN7, ZNF276

Column: 41598_2024_67843_MOESM1_ESM.pdf-28-TSC2
Genes (68): ABI3, ADAM17, ADRM1, APOBEC2, APOH, APOL3, BTN2A1, C9, CA4, CAPN13, CCL1, CD3G, CFHR4, CLEC11A, CMIP, COTL1, CRH, CRYGA, CRYGD, CSMD2, CXCL9, DDR1, DLL1, EDDM3B, EDN1, ENG, EPS8L2, FBXO28, HSP90AB1, IRF4, IRF6, KLK4, LIN7A, LRRC24, MMP17, MRPS14, MUSTN1, NFKBIB, NLGN1, NME8, NOMO2, OMD, OSTN, PIPOX, PLA2G2E, PMEL, POLR3F, PRKCD, PSD, PTGR1, RABL3, RBP1, RHOD, RIPK1, S100A7, SAR1B, SERPINB8, SERPINI2, SMAD1, SPATA24, ST6GAL1, TEF, TMEM154, VAT1L, XDH, YTHDC1, ZBTB7A, ZDHHC4

Column: 41598_2024_67843_MOESM1_ESM.pdf-29-DHRS4
Genes (66): ADAM7, AMIGO2, ANKRD27, ANPEP, APBB2, APOL1, BMP2, BTC, BTD, CA8, CARD9, CBS, CD300C, CD70, CDC34, CTF1, DAG1, EFNA5, ETV5, FAM241A, FOXO3, GLRX2, GNPNAT1, GNPTG, HMX3, HNRNPR, HS3ST1, HSD11B1, IGFBP1, INPP5E, KERA, LILRA2, MDK, MKX, NHEJ1, NKD2, NPTXR, NUDT15, OAS1, P4HA2, PCDHB2, PDGFRA, PGK2, PLXDC2, PODXL2, PPP3R1, PSG11, PSMA6, PTH2, PTS, RAB35, RAC3, RALA, S100A11, SEC22A, SNAP25, SRI, STAR, STAT3, STAU1, STUB1, TAX1BP3, TMEM185A, TRAPPC3, VWC2, ZNF410

Column: 41598_2024_67843_MOESM1_ESM.pdf-30-SFRP4
Genes (67): ADAT2, ALDH1B1, ANXA7, C1orf50, CEACAM8, CEBPB, COX19, CP, CXCL3, DCAF12, DEFA3, DHRS11, DLAT, DNPEP, EIF4G1, ELFN2, EOLA1, FAM3A, FAM9B, FLT4, FOXO4, GATAD1, GGPS1, GGT5, HMX2, HOPX, HSF2BP, IL13RA1, ING4, KRT34, L3HYPDH, LRRTM1, MB, METTL3, MMP8, MREG, MTCP1, MYL5, MYL6B, NEIL2, NLGN4Y, NNMT, NRIP3, NUDT1, NUDT11, POLR2M, PSAT1, QTRT1, RAET1L, RCSD1, RIOX2, RPS12, SCN3B, SENP8, SETD3, SIRT3, SMS, SNAP23, TIAM2, TNFSF15, TNFSF4, TRAPPC13, TRIM21, ULBP3, USP11, USP46, VAMP1

Column: 41598_2024_67843_MOESM1_ESM.pdf-31-SPARC_1
Genes (67): ABCC6, ADA2, ADM, ADSL, ANTKMT, ANXA6, ARPP19, ARSA, BCL2L1, C19orf18, CADM3, CCL7, CD70, CDHR1, CEACAM3, CFH, COLEC12, CRISP2, CST7, CTSH, DEFB129, EPHA4, F10, FAS, FGR, FUT2, GRPEL1, HAPLN4, HLA-DQA2, IL20RA, IL23R, IL34, ING1, INHBC, INSL4, ITIH2, KDR, KIRREL3, KLK9, KRAS, LGR5, LIPN, LTA4H, LYSMD4, MSRB3, NELL1, NPFF, NUDCD3, OPALIN, OPCML, PES1, PIK3R1, PIM1, PLBD1, PTPRU, QSOX2, REN, SCT, SERPING1, SLC25A18, SYNCRIP, TAPBPL, TFF2, TMEM9, TPSG1, TRAPPC4, ZFYVE27

Column: 41598_2024_67843_MOESM1_ESM.pdf-32-CDK2AP1
Genes (66): ADAM15, ADAM29, APRT, ATF3, ATP5PB, BAGE3, BICDL1, BLOC1S1, BMI1, CD68, CDH5, CDY1, CLK2, CRYAA, CTAG1A, CTSD, DCXR, DHX38, DNAJC19, DPH2, ETHE1, EXOG, FAM204A, GMEB2, IFNA7, IL24, IL7, ITSN1, JTB, KCTD6, KIR2DL4, MB21D2, METRNL, MFN1, MICAL1, MOG, MRPL38, MSH2, MTHFD2, NAA20, NDUFB4, NOVA1, NRG3, OSBPL9, PGLYRP1, PKD2, PLAAT4, PROC, RAP2A, RHOA, RNGTT, RSPO4, SCGB1D2, SEMA4D, SIGLEC7, SKP1, SMURF1, TAGLN, TBL2, TLR3, TNFRSF10D, TOPBP1, TPM2, UCN3, VAPB, ZBTB33

Column: 41598_2024_67843_MOESM1_ESM.pdf-33-PRSS57
Genes (63): AK4, ANGPT2, ARHGAP1, ARID3A, ARL1, ATP5F1B, BAMBI, CA12, CCL23, CCNH, CLSTN1, CSDC2, CYB5R1, DEFB132, DNAJB1, DNASE1L2, ECM1, GBA1, HABP4, HAX1, HOGA1, IFNA21, IFNAR1, IFNB1, IFNGR2, IGF2R, IGFBP5, IGFL3, IL4, ITGA6, JUN, KIAA0040, LEPR, LMAN2L, MACROD2, MAGEA3, MEF2C, MRPL1, NDUFAF3, NFE2L2, NHLRC2, ODAD4, PCSK2, PRDX5, PWWP2B, PYCR2, ROBO2, S100A10, SEMA4F, SERPINF2, SHMT1, SPATA22, SPIN1, SRXN1, STAT5B, SYT13, TACSTD2, TMEM108, UNC5B, VIP, XPO5, ZDHHC14, ZFP36

Column: 41598_2024_67843_MOESM1_ESM.pdf-34-TRIM3
Genes (66): ABL1, AKR7A3, ALDOB, AMIGO2, APLP1, ARHGEF2, ATOH1, BAG4, BCL2, CCNA2, CHEK2, CLMP, COL6A1, CREB1, CRNN, DCLK3, DOT1L, DTX1, ECI2, EFNA2, EPS15L1, FAM162A, FAM163B, FAM3D, FBLN1, GRID1, GSN, HSPA1A, IBSP, ICOSLG, ID1, IFNA5, IGDCC3, ITGB6, JPT1, KLHL7, KLRC3, LHB, MAGI2, MMRN2, NFATC4, NRG3, PCOLCE2, PCSK7, PCYT1A, PLXNA4, PNPO, PON1, PRL, PRSS3, RAB22A, RAB2A, RAMP1, RPS6KB2, RTN4RL1, SARS2, SERPINA10, STAB1, STARD5, STAU2, STMN1, SYT4, TCEAL2, TENM4, TYMP, YEATS4

Column: 41598_2024_67843_MOESM1_ESM.pdf-35-IL11RA
Genes (68): AIP, ASNS, BATF, BCL2L10, BRICD5, CAMK2A, CAPN9, CD300LG, CD80, CDON, CEACAM21, CETN1, CFAP300, CHGB, CLEC3B, CNTN5, COQ6, CWF19L1, CXCL10, DEFB104A, DPT, DUSP19, FAP, FATE1, FBLIM1, FLT3, FUT8, FZD5, GAL3ST1, GHRL, GNG12, GNS, GRP, GSTT1, HEXIM1, HJV, HS6ST3, IMPDH2, IP6K2, KCTD15, KLHL3, KYNU, MARCKSL1, NTF4, PDE1A, PDIA4, PHYH, POU6F1, RER1, RPS20, SAP30L, SCPEP1, SEMA6A, SEZ6L, SH3KBP1, SPON1, SULT6B1, SUOX, TEN1, TGIF2LY, TXNDC12, UBE2H, UFC1, UGT2B15, VCL, WAS, ZG16, ZNF34

Column: 41598_2024_67843_MOESM1_ESM.pdf-36-Unnamed_0
Genes (63): ABLIM3, AHCY, ANKMY2, ANXA7, APLP2, ART4, CALB2, CALCOCO2, CCDC90B, CFL2, CGB3, CHFR, CNTN6, CSTPP1, DCN, DEFB115, DNAJA2, DPCD, ERLEC1, EVA1C, FANCL, FCN1, FCN3, FLRT3, GALNT10, GALP, GLB1, HOXA5, HSPB3, HYAL4, IFIT2, IL5RA, INHBB, KREMEN1, LCAT, LRP1, LZIC, MEN1, MERTK, MYZAP, NDE1, NXPH1, PHF6, PPA2, RANGAP1, RFXAP, RNF150, RNF24, RRM2B, SEMA4B, SGK3, SRSF6, SSRP1, TACO1, TF, TIGIT, TNFRSF6B, TNR, TTN, VSIR, WNT11, XRCC4, YJU2

Column: 41598_2024_67843_MOESM1_ESM.pdf-37-ST6GALNAC5
Genes (62): ARMC8, ASAP2, AXIN2, B4GALNT1, BCL2L2, BPIFA2, C4orf36, CAPZA1, CBARP, CD109, CDH6, CHMP6, CLNK, CNTN4, CTRL, DIDO1, EML2, ENTREP1, EPB41L1, ETV4, FAM177A1, FANCF, FCRL5, FLRT1, FLT4, FMO3, GNG11, HIPK3, HOXC11, IGSF9B, KNG1, LPCAT2, LYN, MEOX2, MGAT5, MMP3, MPPED2, MRFAP1L1, NUDT16L1, PGLYRP4, PLA2G10, POLD4, POU2F1, PRLH, RACK1, RBM39, RGS13, RNASET2, SEC13, SELPLG, SIGLEC11, SIGLEC12, SP6, STX17, TMPRSS5, TPSB2, TTC32, UBE2D3, UNC5B, YWHAB, YWHAZ, ZYX

Column: 41598_2024_67843_MOESM1_ESM.pdf-38-GFP
Genes (66): ADCYAP1, AGO1, ANGPTL8, ARSA, BACH1, BPIFB1, BTN3A2, CA5A, CARNMT1, CCL19, CD28, CD63, CD79B, CHST6, CSF1, DLL1, DNAJB11, DRAXIN, EPHA10, ERP44, ESRP1, FAM110A, FKBP2, FMR1, FTL, GAS1, IGFALS, IGFBP1, IL1A, IL22RA1, INPP5F, KIAA2013, KLHL14, KRT5, MAP2K3, NAP1L2, NUBP1, NUP98, P3H1, P4HA1, PDE6H, PGRMC2, PIM2, PIWIL1, PLG, PLXNC1, RNF215, RNF25, SCAND1, SNX1, SPAG11B, SSBP1, SSX4, STAP1, STX2, SULT2B1, TFF3, THBS2, TIGIT, TIMM8A, TMOD1, TNFRSF21, TOR1AIP1, TRAPPC6B, XPNPEP1, ZNF41

Column: 41598_2024_67843_MOESM1_ESM.pdf-39-IL31
Genes (66): ANGPT1, ANXA2, ASAP3, B3GALT1, B9D2, CAV2, CD6, CKB, CKMT1A, COL2A1, CTSG, DEFB107A, DEFB127, DHX9, DIMT1, ECH1, ENTPD1, ERBB2, FGF7, FGL2, FSTL1, GLYAT, GPC5, GPR107, HLA-E, HNF1A, KATNAL1, KLRF1, KRT14, LILRA4, LIN7B, LNPK, MGMT, MMP10, NMU, OAT, PABPC5, PAIP1, PDCL, PDXK, PICK1, PLA2R1, PMVK, POLE2, PROK1, PYGL, RABGAP1L, RAD23A, RBP1, RNF43, SDF2, SEC61G, SELENOS, SEMA3B, SFN, SNCA, STX1A, TALDO1, TFB1M, TGM1, TLR1, TNFSF11, TNNT2, TNS4, TPK1, VSTM4

Column: 41598_2024_67843_MOESM1_ESM.pdf-40-MUSK
Genes (67): AAGAB, AARSD1, ABHD14B, ACAT2, AFM, AKT3, BCL11A, BMP10, BRF1, BROX, C1QL4, CAV3, CD209, CDKN1A, CRIPTO, CTNNA1, CXCL2, DAPK2, DEFB121, DHODH, DNASE2B, DUSP26, DYNLL1, EGFLAM, FAM3B, FBLN5, FCRL2, FCRLB, FGF22, GABPB1, GAGE2A, GAPDHS, GLCE, GPNMB, GRM4, HSD17B14, IL33R, KLHL12, KPNB1, LCN1, LGALS2, MATN4, MET, MPZL2, NETO1, NT5E, OTUB2, PDE6D, PKP2, PZP, RAET1G, RANBP1, RDH16, RELL1, RET, RRAD, SMC3, SPATA46, SULT1E1, SUMF2, SYT7, TLE5, TMA16, TXN, UBQLN3, UNC5D, WNT7A

Column: 41598_2024_67843_MOESM1_ESM.pdf-41-BECN1
Genes (64): ABHD4, ASIP, ASMTL, C1QTNF9, CCN3, CD248, CD47, CD55, CDX1, CFHR5, COMTD1, CPB1, CRMP1, CYB561D1, DCTN6, DPY30, EGLN3, ELL, FUBP3, FXN, GABBR1, GLIPR1, GNE, GUCA2B, HAGHL, HBB, HHEX, HSPA9, IL1RN, ISG15, KNG1, KRT1, LAT2, LRP2, LTA, MAGEA3, MATN3, MET, NOTCH2, NTN1, PCDHGA10, PCYOX1L, PENK, PLXDC1, PNMT, PPP2R5D, PTH, PUS7, RAB7A, RBP7, RELN, RLN3, RP9, RPS14, SERPINA9, SLC25A38, SNRPA1, SRSF7, STIM1, TDO2, TSHR, TSPEAR, YES1, ZWILCH

Column: 41598_2024_67843_MOESM1_ESM.pdf-42-TPM3
Genes (65): AFP, ALDH3A1, ARSK, C1QTNF1, C1orf185, C3, CCDC92, CNTN1, COA7, CRYBB3, CST5, DCLK1, DEFB106A, DKK3, DUSP29, ECHDC1, EDIL3, EFNA1, EIF4A3, ENDOU, EPB41, FXN, FZD9, GALK2, GARS1, GHRH, GLUD1, GPD1L, GRAMD1C, GZMH, HTR6, ISCU, KLK10, LDB1, LSMEM1, MED10, MMP20, NEUROG3, NRL, PDE4A, PDYN, PHGDH, PIP, PNLIPRP2, PNPT1, POSTN, PPP1R3B, PRKRA, PTPN1, RAB11B, RAD23B, RPRD1B, SERF1A, SLITRK6, SNTN, SNX16, SPTAN1, SUMO4, TERB2, TLR1, TMEFF1, VEPH1, WAS, ZFAND5, ZNF483

Column: 41598_2024_67843_MOESM1_ESM.pdf-43-STX1B
Genes (67): AIPL1, AKT1S1, CCL20, CCL5, CD300E, CEL, CPA1, CTSC, DEFA1, DMC1, DPYSL2, DUSP23, EDN3, EFNA3, EPHA3, EPHB2, EPHB4, GDF3, GOLM1, GRAMD1C, HSPA1A, IL13, IL2RA, IRAG2, JAML, KCNRG, LIF, LRP6, LRRN1, MAD2L1, MEGF10, OMP, PABPC3, PARVA, PDCL3, PDZK1, PGAM4, PITX3, PSMB9, PTGFRN, PTPN9, RBM23, RPL26L1, RPS4X, RPS6KB1, SCGN, SDF2L1, SIRT2, SPANXN4, SPCS1, STX7, SV2A, SYTL4, TAF12, TAGLN, TCEAL3, TECTB, THOC1, TMEM132C, TNFSF12, TOM1L2, UGP2, USF2, USP21, VPS4B, WFDC8, WFIKKN2

Column: 41598_2024_67843_MOESM1_ESM.pdf-44-NOTCH3
Genes (64): ABL2, ADCYAP1, AFAP1L1, AP1S2, ARHGAP24, ARL8B, BAMBI, BAP1, BMPER, BTNL3, CALCB, CALY, CCDC51, CCL7, CCN5, CDK2AP2, COQ10A, CRISPLD2, CRTC3, CTNNB1, DDC, DUSP10, EIF4A2, FGF23, FUCA1, FXYD2, GALNT11, GKN2, GPR142, HK1, HK3, HSCB, HSPA8, IAPP, IGF1, ITGB5, KTI12, LEP, LRRC15, LY6G6C, MAP2K1, MEPE, MGAT3, MRAP2, NEO1, NIPAL4, OLFM3, PANK1, PDIA3, PKDCC, RAB6A, SERPINF1, SNX15, SPA17, STK17B, TBCC, TEAD4, TMEM190, TNFRSF19, TUFT1, TXLNA, TXNRD1, VEGFA, VWC2

Column: 41598_2024_67843_MOESM1_ESM.pdf-45-ERCC4
Genes (67): ACY1, ATP4B, B4GALT5, BSG, C2orf66, C3orf18, CACNA2D3, CANT1, CD300LB, CDH4, CINP, CLN5, CPB1, CPZ, DBNDD2, DFFA, DGCR6, DLD, DR1, DTNBP1, DYRK1A, EIF2A, FSTL4, GFRA3, HBE1, HNRNPLL, HPCAL1, HPGD, JAG1, KCNIP1, KIT, LILRA5, LRRTM3, METTL2B, MFAP4, MMP12, MXRA8, NECAB1, NEUROG1, NPDC1, NR1D1, NTMT1, PDGFA, PDHB, PRKCQ, PSG4, RB1, RCN3, RHOC, RNASE4, RNF148, RPL38, S100A8, SDHAF2, SFRP5, SPR, TERF1, THRA, TIMP1, TMED4, TMUB2, TNF, UBC, UNC5D, VSIG1, WBP2, ZAP70

Column: 41598_2024_67843_MOESM1_ESM.pdf-46-AGA
Genes (68): ABHD10, AIM2, AP1B1, ARHGEF1, ARPC2, BCAM, BCAN, BMP8B, C3, CCL17, CD74, COPE, CPA1, DEFB113, DERL1, DNAJC1, DOC2B, ERP27, ESS2, FAM162B, FZD2, GZMM, HNRNPH1, HSH2D, HSPA1B, HTR2A, IFNA4, IL17A, IL4I1, ITPKC, MAP1LC3A, MAP1LC3B, MOB1A, MPC1, MTMR7, MYL7, NDRG1, NGDN, NIP7, NLGN3, OLFML3, PAPPA2, PDP1, PMEPA1, POU2AF1, PPIA, PPM1G, PPP1R1A, PSMA2, PSMD11, SCIMP, SETBP1, SHANK3, SLIT1, SMCO1, SNRPC, SOST, SSPN, STK17B, TLR5, TSEN15, TYRO3, UBA3, UBE2D3, VEGFA, VIT, WNT5B, ZNF415

Column: 41598_2024_67843_MOESM1_ESM.pdf-47-UBE2L3
Genes (64): ACADS, AGAP2, ARPC1B, ASPN, B4GALT6, BMP4, BOLA3, BTG2, CCDC25, CCN4, CD84, CETP, CKAP2, CLEC10A, CNDP2, CRYZ, DDRGK1, FGFBP3, FIBCD1, FKBP7, FSHB, GCA, GJA1, GNGT2, GPC1, HIF1AN, HOMER3, HRC, IL6, KCTD4, KDF1, KLRF1, KRT17, LAIR1, LDOC1, MANEA, MGAT4A, MID2, MMP16, MYNN, NCR2, NECTIN2, NRBF2, NRDC, OGG1, OOSP2, PCDH8, PCDHGC5, PEX5, PIR, PPP1R10, PRL, PTPRN, QKI, RAB17, RETNLB, RIC3, RNF114, TBX5, THY1, TXNIP, UBQLN4, VCX3A, ZBTB10

Column: 41598_2024_67843_MOESM1_ESM.pdf-48-CSRP2
Genes (61): ADA, B2M, B3GNT6, BMP6, COL9A1, CPM, CSF2, CST1, CST3, CYB5R3, CYTIP, DDX1, ELANE, EVPL, FAM221B, FAM3C, FTO, GC, GP1BA, GPX1, H1-2, HDLBP, HES5, HHLA2, IFIT3, IFNGR1, INIP, INSL6, KLRC3, LRP11, LRRTM4, MAGEA4, MAPK12, NATD1, NDUFAF5, NMRK2, NOG, NPY, NRXN1, NT5C3A, OASL, PAX8, PFKFB1, PFKFB4, PMP2, PRAME, PRKCSH, PRSS27, PVR, RGMB, ROGDI, ROR2, RTN4IP1, SCGB1D1, SIRPA, SPARCL1, SSB, STC1, TFPI, TPPP3, VLDLR

Column: 41598_2024_67843_MOESM1_ESM.pdf-49-Unnamed_0
Genes (61): A1BG, ABR, AFAP1L2, APBB3, ARFIP1, AZU1, BCL2A1, C8G, CFDP1, CHCHD10, CNGA2, CXCL1, CXCL16, DRAP1, EFHD1, ELAVL2, EVL, F11, FAM151B, FIBP, FOXP3, FREM2, GMPR, GSKIP, ITGA2, ITM2C, KIR2DL1, LCE3B, LRP1, LRRTM4, MCCD1, MDH1, MPZ, NAE1, NAMPT, NAT14, NGRN, NT5M, PCDH12, PCDHGA2, PDHA2, PDIA5, PDLIM1, PLEKHA7, PLXNA1, RNASE6, ROPN1B, RPS25, RWDD4, S100Z, SLIT2, SPAG11A, TADA2A, TLK1, TMOD2, TNC, TNKS, UBE2R2, UNG, USP2, WASL

Column: 41598_2024_67843_MOESM1_ESM.pdf-50-LGALS3
Genes (69): ACADL, ADAMTS5, ADH5, ARHGAP30, ASH2L, ASTL, ATG7, BDH2, C22orf15, CCNH, CD300A, CEBPE, CHD1L, CLEC6A, CPLX2, CRYBA2, DNAJB6, EFNB3, ESRRA, FIS1, GBP2, GFRA1, GPC2, GRB14, H2AZ1, IGSF11, IL38, INPP4A, KLK13, L3MBTL2, LGR4, LMO4, LRP1, LY86, MAP4K3, MMP7, MTX2, MYOC, NAXE, NDUFB6, NMRAL1, PDGFC, PDIA4, PGD, PGLYRP3, PLAT, PROC, RAD18, RBKS, RBM41, REM1, RHOQ, RRAGC, SCP2, SERPINA4, SLTM, SMTN, SOSTDC1, SPDEF, SRP19, ST6GALNAC2, ST8SIA6, SYK, TNC, TYMS, UBTD2, UCK2, USP3, USP5

Column: 41598_2024_67843_MOESM1_ESM.pdf-51-NFKBIE
Genes (69): AMY2B, APEX1, APOC2, APOM, CBLN2, CEACAM19, CHEK1, CHN1, CHRNA5, CIMIP6, CLCNKB, CT45A1, CTNNB1, CXCL3, DDAH1, DKK2, DYRK3, FGF18, FGF6, FOXL2, FXYD6, HBZ, HIBADH, HSPA1A, ICAM5, IL12RB1, IL1R2, KLRG2, LIMK1, LY75, LYN, MESD, MPIG6B, MVK, MYORG, NDST1, NLRP1, NMI, PCDHB10, PCK1, PDIA3, PFDN5, PFN1, PGLYRP2, PKD2, PLEKHA4, PPIC, PRPSAP1, PRSS2, PSAP, PTH1R, RAPGEF5, RGS21, RPS7, SEMA6A, SMN1, STAT6, TFF1, TIE1, TMX2, TTC36, UBASH3B, UBE2S, UCK1, UGT2A1, UNC13A, XXYLT1, ZNF774, ZRANB1

Column: 41598_2024_67843_MOESM1_ESM.pdf-52-MPP7
Genes (70): ADGRF5, ALKAL2, ATF6, BECN1, BHMT2, BTN3A3, C3, C5, CAVIN1, CCL2, CD27, CHRNB3, CHST14, CLEC4M, CLSTN3, DCAF5, DPH5, EFNA4, EIF3J, ENTPD5, FBLN1, FGF9, FLRT2, FOLR3, GDNF, GLRX, GP6, GPT2, GUCA1B, HBD, HDAC6, HNRNPR, HSPA1A, IFNL1, IL9, INA, IQCF1, LILRB3, LRATD2, MAPT, MCAM, MLF1, MRPL58, MSR1, NRAS, PAGE4, PDCD4, PDCD6, PDE4C, POLE3, PRKN, REG4, RPS10, SCGB2A1, SERPINE1, SETD2, SNRPD2, SOX2, SPDL1, STAB2, THSD7A, TIMD4, TKFC, TNNT3, TREX2, USP30, UTS2, VSTM1, YWHAG, ZFP91

Column: 41598_2024_67843_MOESM1_ESM.pdf-53-C1QL2
Genes (69): ACRV1, ADM2, AMOT, ATF5, BRAT1, C4BPB, C5orf63, CADM2, CDH1, CHKB, CISD1, CLIC2, CLINT1, CLUH, COL6A3, CPT1B, CRABP1, CST6, DEFB125, DRG1, EFNB2, ELP1, GAP43, GEMIN6, GJD2, HEMK2, HS3ST5, ICA1, LCN8, LIMD1, LIN28B, LRP11, LYPD3, MAGEA10, MAPK11, MAPK6, MED4, MFAP1, MIOX, NIPSNAP3B, NREP, NRGN, PALMD, PDCL2, PI3, PLD5, PTPN13, REG3A, RIPPLY1, SGTB, SLC5A5, SMAD2, SMAD3, SPATA9, SPINT1, ST8SIA4, STX8, SYTL1, TCF21, TNFRSF14, TPP2, TPPP, TREM1, TXNRD3, UBASH3A, UPRT, VAMP2, VTI1A, ZHX1

Column: 41598_2024_67843_MOESM1_ESM.pdf-54-ROR1
Genes (68): ACOT12, AGAP3, AHSA1, ARF3, BPNT2, CBX2, CCDC24, CD59, CD93, CGB2, CKM, COL6A3, COL8A1, CREBZF, CRIP2, CRYGC, CTSF, CTSV, CUZD1, CYP3A4, DIRAS1, FABP3, FGF10, FURIN, GPHA2, GSPT2, ITPRIPL1, JAK2, JAM2, KLF9, KREMEN2, LILRA6, LRRC25, LUM, MATN2, METAP1, MICALL2, MSN, MYBPC3, MYOM2, NDNF, NECTIN1, NMT1, NMT2, PDCD1LG2, PDPK1, PIP4K2A, PLA2G2A, PPIF, PRLR, PSMB3, PSMB6, SAP18, SEMA7A, SERPINA7, SH3BGRL, SNX7, STOML1, TCN1, TMEM132C, TNFRSF14, TRIL, TTC27, UBE2J1, UBE2K, VANGL1, WNT16, YY1

Column: 41598_2024_67843_MOESM1_ESM.pdf-55-Unnamed_0
Genes (72): ACAT1, APEX2, ARG2, AURKB, BAG6, BEGAIN, CA4, CAMK4, CCDC89, CPNE1, CREB3L1, CSNK1D, DAPK1, DOCK2, DPP4, ESD, FAM219B, FAS, FCRLA, FGF20, FGF8, FGFR4, FOXP4, FUT5, FYN, GIMAP7, GLYATL2, GRP, GSS, HAO1, HEXIM2, HIRIP3, HP, HSPA12A, HSPA1A, IL10RB, IL17RC, IRF9, KHK, MAPK13, MESD, MLN, MYCBP, MYL12B, NPPB, OGFR, P4HB, PEBP1, PRTG, PRTN3, PTGES3, RAB37, RAB3D, RAB43, RAB6B, RBM17, RECQL, RPS3, RSPO1, RYBP, SENP1, SEPHS1, SNX5, SRGAP2, SYNJ2BP, TATDN3, TNFAIP8, TOM1L1, UBE2R2, UBE2W, USP10, WNK3

Column: 41598_2024_67843_MOESM1_ESM.pdf-56-Unnamed_0
Genes (62): ABHD12, ANGPTL3, APCDD1, ART3, B2M, BCL2L10, BIK, C1orf198, CILP2, CPD, CPOX, DDI2, DEFB116, DMRTC2, ERO1B, FEN1, GHRH, GOLM1, GPX7, HDAC8, HMGB3, IDO1, IGSF3, ILK, ITPKA, JAKMIP3, KCNE5, LRFN1, LTAP1, MAGEA4, MASP1, MMP7, NBR1, NR1D2, NRG1, NSDHL, OXCT1, PGRMC2, PLAAT2, PLEKHA1, PLOD2, PLXDC2, POFUT3, PRSS35, RAB8B, RACGAP1, RAMP3, RLN2, RPS6KA1, SH3GLB2, SNX8, SOST, SPATA33, STX10, STX3, SVEP1, TFIP11, TIMP4, TP63, TPM4, TPO, UMODL1

Column: 41598_2024_67843_MOESM1_ESM.pdf-57-TINAGL1
Genes (70): ANKRD16, APBB1, ATL3, BIRC7, C19orf53, CAMK1, CAMK2B, CNOT1, COMT, CRK, CTF1, CUTC, DCTN2, DHH, DUSP18, EDAR, EPS8L1, FNDC8, FZD10, HEXIM1, HMGCS2, ICAM1, IFRD1, IFT20, IL36B, IL7, INHBB, IQCF3, KCNG4, KIF22, KLHL41, KLRB1, LCN10, MAGEB10, MICALL1, MNAT1, MPDZ, NCK1, NRSN1, NUMB, OTUD7B, PACSIN3, PFN2, PMS2, PPIG, PPME1, PPP1R42, PRSS27, PSMB5, PSPH, PTTG1, RAB2A, REEP2, RRM1, SEPTIN3, SERPINA3, SMOC2, SNU13, SORBS3, SRFBP1, SYAP1, TBC1D25, THSD1, TK2, TLR2, TNFRSF8, TOP1, UBQLN2, VILL, WWOX

Column: 41598_2024_67843_MOESM1_ESM.pdf-58-NRP2
Genes (72): ACSS3, ADAMTSL1, AKT1, ALDOC, CABP2, CADM1, CASP4, CD320, CDH11, CDKN2B, CRYBB2, CSF3, CXCL12, DDX39B, DENND10, DUSP6, DYRK2, EDF1, ERVV-1, FAAH2, FLRT1, GALNT1, GAN, HMGA1, HOXA11, HS3ST4, HSPA2, HSPBP1, IGBP1, IGF1, IGFLR1, IL12RB1, INHBC, LGALS1, LMAN2, MANF, MFAP2, MMP16, PAPOLG, PAPPA, PCSK1, PI15, PIN1, POLB, PPARA, PPFIA1, PRDX3, PRR16, PRRG4, REG1B, RFNG, RGS14, RNF122, RNF34, RPP25, S100A9, SEMA3C, SIGLEC15, SOX6, SPATA20, ST8SIA3, TBCEL, TCEAL8, TCP11, TIAM1, TMEM8B, TMPO, TSN, TSR3, UBXN4, VHL, ZSWIM7
